Paper: PMC11203820
Gene lists read by software from the paper's tables and supplementary files (Rummagene). Names were converted to human gene symbols, whatever the organism studied; row order is not kept.

Column: ijms-25-06312.nxml-Table_1-Enzyme_Transfer_Protein_1
Genes (11): ACER1 ACER2 ACER3 ASAH1 CERK CERT1 DEGS1 DGAT2 KDSR QPCT UGT8
